Source: Rummagene, which extracts columns of genes from supplementary tables. Genes are given as human symbols even where the study used another organism, and not in the table's order.

Genes (11): CACNA1C, CACNA1D, GJA1, MYL2, MYL7, PPIA, RPL22, SCN1B, SCN2B, SCN3B, SCN4B
Column: 41598_2023_47310_MOESM1_ESM.docx-2-Supplementary_Table_S3_Human_gene-specific_primers_for_qPCR
Caption: specification of hiPSC-CMs, cells were differentiated using a commercial protocol and were treated with **1**  Supplementary Information

Paper: PMC10673932
